Source: Rummagene, which extracts columns of genes from supplementary tables. Genes are given as human symbols even where the study used another organism, and not in the table's order.

Genes (5): AP3B1, HPS1, HPS4, HPS5, TYR
Column: MGG3-12-e2493-s001.docx-1-Table_S2_Family_trio_missense_variants_in_HPS-related_genes_and_Tyrosinase_gene_found_by_exome_sequencing

Paper: PMC11240142
